Source: Rummagene, which extracts columns of genes from supplementary tables. Genes are given as human symbols even where the study used another organism, and not in the table's order.

Genes (140): PCDH15, DTNA, NRXN1, FYB1, PLEKHG1, PHACTR1, ARHGAP29, SELENOP, MGAT4C, CSMD1, ADGRV1, FRMD4A, QDPR, ABCB1, GALNTL6, ANLN, PDE4D, NRG3, LRP1B, PLCB1, SNTG1, CCSER1, FGF14, NRG1, GPC5, CLDN5, TNR, DSCAM, SYT1, RORA, NCKAP5, CRIM1, DPP10, MEF2A, TENM2, ZNF536, SLC35F3, ST18, HPSE2, ATRNL1, SRGAP2, CERCAM, PLXDC2, CLDND1, PTPRD, APBB1IP, ARHGAP26, SOX6, PLP1, CADPS, RYR2, LAMP2, PDE8A, LRRC4C, CREB5, EBF1, NKAIN3, NRXN3, SLCO2B1, PTPRG, PTPRC, ST6GAL1, KCNIP4, ARHGAP15, CA2, RUNX1, RALYL, DAB1, LINGO2, NCAM2, MSI2, SH3RF3, CEBPD, SHTN1, PPP2R2B, HSP90AA1, PDE1A, SLC1A2, CHST11, IL1RAPL1, COBLL1, DOCK8, ANO4, NEBL, MACROD2, PEX5L, MT-ND3, DGKB, PDE10A, NXPH1, TRPM3, LRMDA, CRYAB, KLHL1, LUZP2, TLE4, RNF220, LRRTM4, VCAN, RGS5, OPCML, HSPA1A, MT2A, FLT1, PTPRZ1, B2M, FGF12, TMSB10, KCNQ5, PTGES3, MMP16, ZDHHC20, PITPNC1, ARHGAP24, RBFOX1, SLC1A3, KCND2, KCNH8, CTNNA3, DLGAP1, LHFPL3, NALF1, SORBS1, ABCA8, MEF2C, IGFBP7, ROBO2, SIK3, ETV6, CLDN11, POLR2F, MAN2A1, LSAMP, VWF, EPAS1, IFITM3, CA10, GPM6A, SLCO3A1, APLP1
Column: 41598_2025_92103_MOESM3_ESM.xlsx-Sheet1-Unnamed_6

Genes (97): ARL16, CYP2R1, COL9A2, LHX2, ZFYVE27, PALLD, PDE4DIP, CUL4A, KAT5, RAPGEF2, CELF1, DDX5, HDAC2, UCK1, TIMM13, PPP1R10, LMO4, EPC2, CLIC5, EMC10, HPS6, GAR1, ZCWPW1, FHIP1B, SMPD4, SEMA5B, PEX26, TFAP2B, COX20, KLHL25, ESPN, PNP, YJU2B, HOMER3, EXOC7, GPANK1, PLGLB2, CDC16, TADA3, NSUN2, DDX54, FAM117A, ABCG4, IFT172, GUCA1B, LDAF1, IDNK, PLSCR3, AMOTL2, PGAP3, PJA1, STRIP1, MAP3K5, PPP1R35, ARL4D, MGRN1, PGRMC2, MUS81, RHBDD2, BRD2, BAMBI, PTPRA, PPIL1, POMT2, SEPTIN9, REPS1, LIX1, RANBP10, PRPSAP1, H2AX, SGSH, DMAP1, RPN2, TTC21A, BRAT1, CELF6, RNF149, KHSRP, SLC35B2, ZNF438, GPER1, LIMK2, NR2F1, ST6GALNAC6, PRDX6, EPN2, ZHX3, POLR3GL, ARAP3, PNPLA3, CA2, HIRA, PREB, DDOST, DAZAP2, MST1, ZNF276
Column: 41598_2025_92103_MOESM5_ESM.xlsx-ME_samlon-Supplementary_Table_S8_The_top_100_highly_correlated_genes_within_the_ME-salmon_ME-yellow_and_ME-blue_modules

Genes (97): COG1, STK24, AKR1B1, TRMT1, BRD7, ATF6, PCM1, LEMD2, MMADHC, QRICH1, RAB5A, SSRP1, CSE1L, SERINC3, ACADVL, FYN, SPECC1L, CHD8, CYP51A1, EEF1AKMT1, PSMC4, HABP4, DCAF7, CPSF4, RP9, UTP11, ZFAND1, IFT27, DNAJC8, CUX1, PBX3, FAM3C, MARCHF6, ACD, EIF2AK1, SLTM, PARP2, PSMD8, PMPCA, SPTBN4, TUFM, DUSP8, STAU1, CAMSAP2, LMNA, LASP1, ZMIZ2, SNX14, EIF3C, WBP1, EIF4ENIF1, RTCB, RPL10A, SMIM10L2A, SEC22B, ZBTB40, NHP2, TECR, TEX2, BCAP31, MSL1, TBCB, LRRC59, ANXA5, SF3A1, SH3BP5L, SNW1, TCF4, CLTB, P4HTM, DCAKD, KIAA1191, SEC16A, PITPNB, ZNF317, POLR2E, UFC1, UBR7, SULT1A3, GNG13, GDE1, AKAP7, RPL14, ATP6AP1, PHF8, KIF2A, TANC1, ASB3, H3C3, ZNF585A, HEXB, GATD1, MED22, ADIPOR2, YWHAZ, MRPL43, EIF4G1
Column: 41598_2025_92103_MOESM5_ESM.xlsx-ME_yellow-Supplementary_Table_S8_The_top_100_highly_correlated_genes_within_the_ME-salmon_ME-yellow_and_ME-blue_modules

Genes (95): RNASEK, IARS2, MSRB2, NBR1, PSMD4, MINDY2, AMBRA1, SLBP, ZNF622, YY1AP1, INAFM1, HNRNPUL2, HYI, KDSR, GPX4, POLDIP2, KIAA0232, CYTH1, DDX23, EXT2, FBXO46, ZMIZ1, KDM3B, DCAF11, EMC9, BBS9, FANCG, NUP205, NELFE, MED19, CHST12, PMM1, PHC2, IFT122, TMED10, RNF34, GPKOW, CFAP20, SIRPA, PFDN2, POLR2I, DGCR6L, NUP98, SLC25A28, ZNF337, MOB2, CLPP, SH3GL1, NIF3L1, AARSD1, MARCHF9, USPL1, EIF4G2, AATF, NUDC, GLT8D1, PCCA, NAV2, SEC61A1, DDX41, PRDX1, CDC34, RBM10, PARP6, RNF103, PPP1R26, ZDHHC5, HNRNPF, TBL2, GSK3A, TECPR2, TAF10, TOX2, JAGN1, FAF1, GTF2F1, SYVN1, TOX4, MTIF3, MRPL40, TRPC1, LTA4H, FBL, PCBP1, NSUN5, NDUFS6, SUSD6, IFT43, PI4KB, TBC1D10A, EIF3B, TP53BP2, MRPS18A, PUM2, ZNF672
Column: 41598_2025_92103_MOESM5_ESM.xlsx-ME_blue-Supplementary_Table_S8_The_top_100_highly_correlated_genes_within_the_ME-salmon_ME-yellow_and_ME-blue_modules

Genes (199): OSBPL3, USH2A, FMN2, ELL2, OPCML, ZHX2, PDE4B, SLC24A2, DPP10, DSCAML1, ASIC2, GNAS, SORBS2, ANO2, PRCD, CEP112, GLUL, LRFN2, NEBL, OSBP2, LINGO2, NRXN3, RAB41, DGKB, NEFM, SAG, SNTG2, PDE6G, MAP1B, DLG2, STARD13, ARR3, PPIA, DISC1, EGFLAM, LRRC4C, NRG3, CDH12, ADGRL2, CASZ1, RBFOX1, GRIA4, NRXN1, CTNNA2, ADGRL3, ROM1, ADAMTS17, RHO, PCDH9, CNGB3, GRIP1, CADM1, SRGN, KCNB2, LRRTM4, TMSB10, TNR, INPP5D, GRM7, KHDRBS2, ADGRB3, PAX5, SLC1A3, SLCO1C1, PPEF2, HSPA8, PEBP1, NEFL, HSP90AA1, PTPRM, ABCA4, RASGEF1B, ABCC3, PCP4, CALM1, VAT1L, HKDC1, PVALB, TUBB2A, PDE6A, TNC, SEMA5A, CNTNAP2, ATP1B1, HS3ST4, TUBA1B, CC2D2A, AKAP9, RALYL, ARHGAP44, MDGA2, CAMK1D, DSCAM, TENM3, TENM2, CNGB1, TAFA4, ADARB2, NR2E3, NETO1, SND1, ROBO2, GPX3, PRKCA, KCNH7, ST6GALNAC5, PAX8, PRKG1, SLC11A1, NTM, NEDD4L, WIF1, RBM47, TUBA1A, PCSK1N, SDK1, TNFRSF1B, FGF12, ARMC9, INA, TAGLN3, DENND3, DMD, MTUS2, PCSK6, PLCG2, KIFC3, AIPL1, REPS2, LDLRAD4, CNTNAP5, MSR1, MTFR1, DGKG, GABRG3, DACH1, IQCJ-SCHIP1, NLGN1, KIAA1217, EEF1A2, SNCG, GRB10, NALF1, DLGAP1, GALNT13, LSAMP, RYR3, CLU, SAMSN1, NDRG4, MAP1A, ATP1A2, SYTL3, TF, UCHL1, STMN2, NEFH, DGKI, FMN1, FOXP2, KCNMA1, FBXL7, ACTB, TRPM1, RP1, ARHGAP15, CDH20, RORA, CADPS, XYLT1, MAML2, NAV2, RCVRN, PTPRG, FRMD3, KAZN, SAMD5, OXR1, STAC2, PRELID2, NAV3, RGS7, GPM6A, THSD7A, SGCD, MACROD2, EYS, GRIA3, EPB41L2, CACNA1C, FRMPD4, GRIK1, CA10, ZNF804B, PEX5L, NRG1, TRPM3, LRP1B, DOK6
Column: 41598_2025_92103_MOESM6_ESM.xlsx-GSE221042-Unnamed_6

Genes (497): EBF1, SDCCAG8, CDH11, ARHGAP31, PITPNC1, SPAG9, DNAAF9, RB1, HIPK3, ECE1, SLC7A5, RREB1, NTRK3, HIF1A, SLC22A23, IGFBP7, NEDD9, ABI1, SYNM, CARMIL1, PAX8, ZHX2, SPOCK1, MGAT5, COLEC12, ST8SIA1, TXNIP, PAG1, PYGL, FMNL2, QTMAN, SLC11A2, ZFHX3, WASF2, CDC14A, KAZN, FCHSD2, FIGN, ANKDD1A, PRKG1, BCAR3, CPQ, MEGF10, VMP1, NAIP, BICD1, GFAP, FOXK1, LARP4B, MBNL1, UST, SH3PXD2B, DCLK2, NFIX, TMEM132B, PLXDC2, ARID5B, SRGAP2, PSD3, MCCC1, EYA1, DOCK7, AP3B1, UVRAG, CMIP, APOE, CD44, LYN, FNBP1, TAB2, LHFPL6, SMAP2, STOX2, ACTN4, PDLIM5, RIN2, NFIB, DENND2A, DCLK1, PTPRK, ZFP36L2, PIP5K1B, CYRIA, RNF144B, TNFRSF1B, ELL2, WIPF1, COL11A1, NFIA, RNF213, ITM2B, MLLT3, ZSWIM6, NEBL, BNC2, TRPM7, GPRC5B, SEC14L1, CFLAR, CREB5, ARAP2, FHIT, EVA1C, AKT3, BTBD9, FGFR1, QKI, DPYD, ZNF532, SASH1, ROR1, SHROOM3, TANC2, DOCK5, SORCS2, ACER3, HIVEP3, AFDN, ZEB2, HERC4, SAMD4A, CEBPD, TSPAN14, DUSP1, LAMA2, HDAC4, CTNND2, ARNT2, ITPK1, CTSB, MYRIP, WWOX, PRICKLE2, FMN2, FOS, PAX5, RNF115, CSGALNACT1, AHCYL2, ZFP36L1, ANO6, MGAT4A, TTC28, ITGB8, DYNC1I1, PIK3C2A, COL8A1, WWTR1, ZBTB16, GLIS3, NKTR, CHL1, TNRC18, GPX3, PTPRZ1, CALN1, RAB1A, ALK, PADI2, PARD3, TCF7L2, SORL1, NCALD, KCNQ3, ARHGEF3, TCF12, EPB41L3, DENND3, GRK3, CLU, IMMP2L, TBC1D8, TTC7A, NAV3, FKBP5, OPHN1, GAB2, ERBB4, FYN, TPCN1, VIM, STARD13, MAN1C1, ABL1, NEDD4L, KLHL29, ST6GAL1, PREX2, TGFBR2, GNG7, SYTL3, TRDN, OSBPL3, DOCK8, SLC20A2, MOB3B, ACSL1, FOCAD, DNER, PTK2B, ITGA9, PALD1, ME1, PLEKHH1, SLC35F1, VGLL4, ZFAND5, GRIA1, ZBTB7C, ATP1B3, PICALM, CTNNA1, ITPR2, PHYKPL, UBE2E2, SLC11A1, TENM4, LHFPL2, FOXP1, FNDC3B, DLG5, DAB2IP, COL4A3, TPST1, ATG7, GBE1, MAML3, AKAP12, RAB7A, RGS12, SOX5, BASP1, LSAMP, DIAPH2, EFR3B, CACNA1D, CTTNBP2, NBEAL1, SOX6, REPS1, MAP3K5, RHOBTB3, PRKN, LPP, CAST, RPS6KA2, ABI3BP, GALNT10, DIP2C, HLCS, ELMO1, RASGRP1, CRACD, GLUL, EPS15, DOCK4, MSRA, AKAP13, OGFRL1, MBOAT2, UTRN, DGKG, SPRED1, CEP170, BCL2, MAPK4, KLHL5, AOPEP, CAMKMT, FRY, H3-3B, PAPLN, PARD3B, SORT1, NCAM2, TNC, TANC1, ATP13A4, CP, TRIM9, MKLN1, GAS7, CACNB2, CTBP2, TLR2, LRRK2, NAV2, ARHGAP15, PPFIA1, TCF25, ACOT11, NPAS3, B2M, SLC9A9, NRP1, PDE4D, ATF6, SREBF1, NKAIN2, WIF1, RASSF4, ATXN10, MAML2, PDE3B, SLC1A3, SH3BGRL, FOXP2, MAP4K4, PFKFB3, SORBS1, OSBPL10, LRRFIP1, GNA13, DENND5A, CORO1C, IFI16, ALPK1, MYO1E, RGL1, LRP1B, TBC1D14, DDX5, SMAD3, ST3GAL1, PLCE1, CDC42EP4, NTRK2, SLC39A11, STX7, WWP2, TCF4, GPR158, TRPS1, GRID2, SH3RF1, CHPT1, MTHFD1L, FUT8, PITPNA, NAMPT, TF, RHBDF2, ETV6, CALD1, SNX9, CYFIP1, PTPRM, USP54, TGFB2, GNA12, ANKRD44, BCL6, SUMF1, CCND3, BMP2K, NEK6, CYRIB, PTPRJ, ITGB4, NUMB, FLT1, CREBBP, SLC8A1, MITF, ITGAV, SRGN, UACA, GAREM1, TBC1D22A, PAX2, ROR2, DENND1A, SAT1, TDRD3, KCNMA1, ATP2B4, IGF1R, TBC1D1, PNISR, SRSF5, TNS3, GPM6A, ASAP1, ATP1A2, FRMD4A, INPP5D, ABR, TLN2, SLCO1C1, SGK3, ZMIZ1, GSN, ACACB, WBP1L, SPP1, GSAP, ELOVL5, KIAA1217, SLC2A3, NCKAP5, CTNNB1, SSH2, PTPRG, ST3GAL5, TNRC6A, TIMM23B, ZHX3, ST3GAL6, RAPGEF1, GNAQ, LRMDA, ARHGAP21, LRP1, HES1, CLYBL, ANKRD6, PREX1, NFAT5, RNF149, ERBIN, ELF1, MEF2A, FAM13A, FCHO2, SLC4A4, CTDSPL, ARHGAP26, TRIO, VPS13D, TIMP3, CAPZA1, SORCS1, YAP1, IRS2, SNTB1, TBXAS1, PALLD, LRIG1, APP, TIAM1, FTL, TENT5A, BAALC, ARHGAP24, SPIDR, PRKAG2, ZNF704, RPS6KA3, PCDH9, VEGFA, RBMS1, SRGAP1, ADGRL3, ZBTB20, DOCK1, CD74, ZNF331, RASSF8, ENOX1, FOXN3, NOTCH2, SIPA1L1, KIDINS220, SLC25A37, PSAP, NFE2L2, P4HA1, ABHD2, INSR, MAN2A1, CHST11, TRPM3, KLF9, GAB1, RNF130, SUCLG2, BMPR1B, MAPK10, TACC1, HDAC8, PLEKHA2, ABCC3, STIM1, ANKRD11, SPON1, ATP13A3, PHACTR2, SETX, RBM47, SPARCL1, COL4A4, PKNOX2, WDFY2, PIK3R1, DMXL1, CTNNA2, DTNA
Column: 41598_2025_92103_MOESM7_ESM.xlsx-AMD_Astrocytes-Unnamed_6

Genes (605): SYNPR, PCSK6, HMCN1, MTUS1, STK35, RASSF8, FTL, ADAR, SLC29A4, NBEAL1, FHIP1A, DENND2A, FHIT, RAB11A, GDI2, HECTD2, NALCN, APBB2, RNF24, SLC4A3, PHF14, MLIP, ZFPM2, CEP85L, NCAM1, SPTBN4, PDS5B, NPAS3, GPR161, SMPD3, PCSK5, ARID5B, PRKAR1B, TERF2IP, MED13L, PLPPR4, PITPNC1, GRIP1, MAPK8, SOD1, THSD7A, PTPN4, ZNF704, PAK5, CNTNAP2, ATXN2, SLC24A2, TTC3, PTPRO, NEMF, FILIP1L, DNAH14, KHDRBS2, PACS2, PEBP1, CACNG2, SESTD1, TIAM1, CPEB3, ATP1B1, TLE4, UNC13A, HSPA1A, TPM3, MPPED2, DPYSL2, FAIM2, MAPRE2, IQSEC1, REV1, PHACTR1, PIR, TGOLN2, NAA40, DENND4A, TRERF1, PPP1R16B, RAP1A, EFNA5, TSPAN5, MALT1, CDK14, ZCCHC2, HMX1, ASAP1, RHOQ, TMEM179, SNRPN, STK10, CACNA1C, ETFA, CAMTA1, SEMA6A, MAGI2, SIPA1L3, GALNT13, PICALM, TMEFF2, ZMIZ1, NR3C2, KIZ, FAM78B, CELF4, TNK2, CREBBP, ATP2B2, NRSN1, CMYA5, GNAS, GAPDH, CKB, PDE3A, HMGN3, NRXN1, CRADD, SEMA5A, PKD1, EEFSEC, PKD2L1, JAZF1, PLCL1, DCLK2, SHANK1, MAML3, DISP3, CENPP, TRIO, NRXN2, SCD, STOX2, CHORDC1, B3GAT2, SLC66A2, BASP1, ARHGAP21, UBE2O, CACNG5, PLCL2, NAP1L1, SEPTIN6, PKNOX2, UBQLN1, KIF1A, KSR2, ZNF800, TUBB2A, DOCK4, SH3GL3, SRCIN1, NFIA, TNR, CELF1, ZNF385D, DPP10, PPP2R5E, PVALB, TULP4, SYN2, LPIN2, KLF13, SMAD5, TMEM65, NOL4, CHSY1, DYRK2, HIPK2, GRIA2, UBASH3B, AFF3, HSP90AB1, PTPRG, KIF5C, NRG2, DLG5, DNM2, LNP1, PI4KA, MIPEP, MBIP, KIAA0232, FAM20A, SLC8A3, SIPA1L1, LONRF2, ACSL3, ZNF706, TARS1, KCNK1, RAPGEF1, RASA3, USP24, KCNIP1, CSGALNACT1, TRAPPC9, UNC5D, ONECUT1, MAPT, CYFIP2, GRIA3, KIDINS220, MID1, TENT5A, IDS, NRG1, DCUN1D4, TFAP2B, KLHL7, SHISA8, HOMER1, SLC39A11, ANK2, DMXL2, NEBL, C1QL1, ASTN1, REPS2, ERC1, GRK3, FYN, MYT1L, SREBF2, SMURF1, ADCY2, MAPK8IP3, DTX1, CABP1, TRIM24, ANO4, CACNG7, HIF1A, ZEB2, GPR158, GAS6, EEF1A2, ARID1B, SSBP2, EIPR1, MRPS6, PDGFD, SYN3, KCNJ2, ATP9A, CERS6, TRAP1, TNRC18, PURA, GNAQ, TENM2, TANC1, TRIM2, NCK2, FRMD3, PLXNA2, SENP7, PLA2R1, SYT14, NT5DC1, PLEKHA2, IQCJ-SCHIP1, CNTN4, RAP1GAP, UTRN, MYO10, NALF1, NR6A1, LRRFIP2, ADAMTSL3, KCNJ3, IGF1R, DAPK1, DTNB, HIBADH, RBFOX2, ZCCHC14, PACS1, CSNK1G3, ACACA, ME3, GPC5, PER3, DGKI, FNBP1L, FAM219A, NFKB1, CDC42BPA, LRRK2, SMYD2, MED12L, DCHS2, PHYHIPL, FAM107B, FKBP4, BACH2, AFDN, MAGI1, SMAP1, MLLT3, QTMAN, TNRC6A, SS18, UBE2E2, FRMPD4, VAT1L, TRPC4AP, CMIP, A2M, KIF16B, ZDHHC11B, TMOD2, NCOA2, AUTS2, RUNX1T1, NKAIN2, NRIP3, TCERG1L, ZNRF2, DACH1, CEP170, MTSS1, BNIP3, APBA2, MARK4, CXXC5, ARHGEF28, SEPTIN8, MEIS1, HK1, RYR3, GUCY1A2, SIMC1, GNAO1, FRMD4A, NOVA1, GNG7, PKD2, DAB1, SOBP, CRACD, BCL11A, GJA10, STXBP5L, ASTN2, MAMLD1, PALLD, RAP1GAP2, ELAPOR2, MBOAT2, SULF2, PTPRJ, MYCBP2, NIPAL2, KLHL2, ATP2C1, ONECUT2, ATP6V1F, TACC1, ERCC6, PCDH9, ZYG11B, PCSK1N, TUBB2B, ELF2, FEZ1, CUL4A, FAM135A, GSK3B, EPHA3, SH3RF3, NEDD4L, EPM2A, AP1G2, FMN2, DOCK10, MAD1L1, HSPA12A, RORA, PROX1, CALM1, BBX, SIX3, JCAD, SEC14L1, HSD17B12, FGF12, TACC2, LSAMP, TULP3, PLCB4, CUX2, KIF3A, ADD2, SGCD, HMGCR, CACNG3, RGS7, UNC79, DDX5, PARD3B, SH3PXD2A, TJP1, SLC2A13, CACNA1A, MGAT4A, TMEM178B, RIC1, TCF25, RHOBTB1, SLC12A7, LRRN2, MYH9, SGTB, PTPRR, ACAP2, RORB, DENND1A, KCNH7, NPAS2, GTF2I, SHANK2, PTPRF, PCSK2, HPCAL1, SLC4A8, GPI, JPH4, MGAT5, CDC42EP3, CDC42EP4, DPP6, NDRG1, PPP2R5A, ABLIM2, PMFBP1, YPEL2, ADARB1, LIPA, NCOR2, CHRNA4, TRIM67, ARGLU1, DOCK3, NTRK2, RNF157, PTN, GAB2, ZDHHC14, PAX6, HECW1, HMGCS1, OTUD7A, BEGAIN, PCP4, EIF2AK2, GALNT1, PKIA, SEPTIN4, FRY, DCUN1D2, DNAJC6, KCNJ6, LRBA, SNX8, MSRB3, UBR2, DLGAP2, DBP, SCD5, PLEKHD1, CLTB, ARHGAP24, SYNE1, NRXN3, CRMP1, PAG1, NAT16, FDFT1, ZNF536, SRSF5, CTBP2, ARAP3, FBXL7, ANKS1B, EPB41L4B, RAB31, NSD3, ELP4, PDE9A, MPRIP, HTRA1, ST7, TOM1L1, GBE1, MEGF11, DNAJC13, DRD2, BRF1, FRRS1L, RAB11FIP4, GFRA2, MCC, PTPRZ1, MCPH1, HIVEP3, VEGFA, HSPH1, DPY19L3, CRY2, ZDHHC20, ENO1, SEZ6L, SQLE, HSPA8, ZNF618, RALYL, CDKL5, OSBPL5, PTGES3, N4BP2L2, NAV3, DLC1, ADAMTS17, NUP210, HS3ST3A1, ARHGAP26, CDYL, SNX9, NF1, DLGAP4, INPP4A, RBM33, TPCN1, ONECUT3, PPP1R21, RPS6KA2, SLC9D1, ARK2C, ZNF483, SYBU, FGF14, ACACB, NOS1AP, ATP2B4, TOP1, SUCLG2, SRGAP3, SNTG2, CHST11, GRIA4, JAKMIP2, TBC1D14, HLF, FGF9, EEA1, PRKCB, RALGAPA2, ESR1, PPM1E, DHX40, KLHL5, PRKD1, NAALAD2, PAFAH1B1, SPATS2, NSG2, TSHZ3, LPL, SEMA6D, NAV2, SLC7A14, THSD7B, SEPTIN7, CMSS1, SFXN1, TMOD1, FOXN3, PLCH1, APBA1, KLHL32, LHX1, CHD5, LHFPL6, YWHAQ, HDAC4, SUCLG1, SUN1, IQSEC3, ARHGAP44, SDK2, PDE4B, SPATS2L, EEPD1, PPP6R3, RETREG1, TTC7B, NMNAT2, PURG, TOX3, SH3PXD2B, AIG1, CEP126, MGARP, NDRG4, RHBDL3, CTTNBP2, TBC1D16
Column: 41598_2025_92103_MOESM7_ESM.xlsx-AMD_OPCs-Unnamed_6

Genes (655): PTPRG, ACSL3, PIK3C2A, GRAMD1C, PFKP, CELF2, MYO10, SERPINE2, SEMA4B, SAMD4A, SERPINI2, CAPN2, PLSCR4, RAMP1, PDE4DIP, SLCO1C1, ARMH1, ARL3, BCKDHB, ENO1, RAVER2, PIR, ACSS1, ITGB4, GRID2, DNAH7, SLC1A3, ARHGEF4, BAG3, MLC1, CYSTM1, TENM3, MACF1, LGR4, EML6, PRKN, TMTC1, TNRC6A, SNCAIP, ARHGEF3, CACNB2, ZEB1, LSAMP, REV3L, OAF, AFF1, CDH4, PRDX6, BMPR1A, SLC16A9, MT2A, LMO3, IQCK, PKM, TTPA, ATG7, JARID2, PNISR, PACS1, CDK14, CACHD1, NRG3, PFKFB3, ZFHX4, POU2F1, SLC39A12, ABCA1, KLF7, CGNL1, DGKG, ZBTB20, CHN1, ADGRV1, RPS6KA2, ACSS3, ITGB5, NOTCH2, PLCB1, ARHGAP5, ZFYVE21, RIPOR2, ATP2B2, RASSF8, ABI3BP, CSTB, NEBL, CDC14A, APC, FAM107A, BRINP1, RPS25, WDR49, PLXNA2, ALDH7A1, GAN, KIF21A, HS2ST1, ADCY8, ZNF521, SLC1A2, ASTN2, FHOD3, MTM1, SPTAN1, ZNF98, EFR3B, ARHGAP31, RANBP3L, NRXN1, LTBP1, CTIF, MCC, C1orf21, PLEKHA6, AEBP1, TPCN1, DKK3, TPD52L1, CDHR3, MT1G, EFR3A, PCDH7, PTPRZ1, SEL1L3, STOM, CYB5B, RABGAP1, TRIO, MAP4, ITPR2, TKT, FERMT2, COX7C, RGL1, ZNF518A, DST, RFX4, RFX3, GPT2, CHD9, ANK2, NCKAP1, PAMR1, IL17D, C2orf72, PER3, EYA1, OSBPL6, TMEM132B, ACAP2, PID1, DRC11, ECHDC2, CHL1, APOE, MTMR3, MAP3K13, ADAMTS17, CDH10, ITPKB, MT1E, HIVEP1, COL5A3, CRB1, EGLN3, ACACB, PSD3, TRPM3, CKB, PAPLN, FOXO1, AK3, ZMAT1, FSTL5, CEP112, THRB, GLUD1, GPD2, CNN3, RHEB, NFAT5, CA8, PRODH, EFNA5, ATP2B4, GLI3, MGST1, BRINP3, NLGN4X, MICALL2, RFX2, PLCE1, ANKDD1A, ALDH1L1, CYFIP2, SNTA1, RNF19A, SMYD3, ERBB4, TBC1D1, FGFR1, SFXN5, WLS, ARHGAP32, TGFBR3, BCAR3, COL16A1, SFMBT2, GALNT18, PDE7B, NFIB, DTNA, VIM, HSPB1, WDR17, WWOX, MMD2, SDC2, DENND2B, PLCH1, NPL, SH3PXD2B, AGL, PITPNC1, MEIS2, OLFM2, NEK6, ASAP2, CEP85L, TLK1, EYA2, SHROOM3, INPP4B, NEDD4L, TUBB2B, SLC25A12, ABCC9, GPAM, PRKD1, ICA1L, UGP2, MYBPC1, PCSK5, ADGRL3, RUFY3, MTSS2, PDLIM5, SOX9, UTRN, METRN, TP53BP2, RXRA, RGN, APCDD1, PARD3B, LHX2, BMPR1B, SLC8A1, CLIP1, ARMC2, TNIK, TOMM7, ALDH1A1, BCL6, PLPP3, MAGI3, ZMIZ1, CYP46A1, SMAD1, UBR5, STIM1, SYT17, CLU, LGI1, WDR6, SCARA3, ETNPPL, MPPED2, KIAA0319, ADGRA3, OSBPL11, FARP1, HPSE2, ARHGEF12, USP53, PLOD2, GABBR1, PACRG, ANOS1, CADPS2, AHCYL2, DGLUCY, IFRD1, RHOB, GRAMD1B, TTC28, NTRK3, MOK, TMEM232, SMARCA2, TMEM178B, NIPSNAP2, B4GALNT4, CNTN1, THSD7A, FMN2, ZDHHC21, ACADVL, TRPS1, MYOM1, NOL4, TOGARAM2, MSI2, FAM171B, OPHN1, HMGB1, SLC4A4, DDAH1, PDGFRB, AGBL4, ELP4, YAP1, PARD3, ATP1B2, ARHGAP26, GLUL, MSRB3, MID1, FLRT2, INTU, SLC7A11, COLEC12, CPEB3, ACOT11, REPS1, CPE, PTN, CABLES1, BAALC, ARRB1, PRDM16, ENSA, SASH1, PBX1, TLE1, MRAS, KCNMA1, EHBP1, KIF1B, ANTXR1, CTNNA2, ZFP36L1, NT5C2, BTBD9, OGFRL1, ASTN1, GLIS3, PON2, CTDSPL, SIRPA, ZHX3, FGGY, KIAA0930, ADGRG1, TGFB2, DENND1A, CAMK1D, RIMKLB, MAP2, ITGA6, SORBS1, FYN, LRP4, SOX6, GOLIM4, PDZRN3, TRIM9, ADGRB3, RYR3, UPP2, NKAIN3, RORB, PPP1R3C, EFEMP1, RPL30, PPM1L, DNAAF9, PSD2, HSPB8, ZNRF3, ME1, MAP3K5, SPARCL1, ASPNAT, CADM1, KCNN3, RPS24, SRGAP3, GRIN2C, SORL1, CDH2, LRP1B, TPST1, COL27A1, ANKFN1, EDNRB, ITGA7, SLC14A1, DYNC2H1, ACSBG1, SORCS2, ATN1, SUGCT, TBL1X, DPP10, NPAS3, CTBP2, CARMIL1, STOX1, KREMEN1, PREX2, EPHB1, TDRD3, TMEM164, SDC4, GNG12, TSC22D2, PALLD, MAPK10, NR3C2, MAST4, TIMP3, FNDC3B, TENM4, PTCHD1, ENTREP1, FER, CAMK2G, PHF21B, HSDL2, NTM, SSBP2, MGLL, RHOJ, ADD3, SLC3A2, KALRN, TCF7L2, FGF2, SLC7A2, MYO9A, MT3, CECR2, F3, S100A1, DPY19L3, GABRB1, LGI4, DOCK7, MKLN1, SPAG16, CAMK2B, FAM13A, LRIG1, NRCAM, KATNAL2, NAV2, SLC25A18, MFHAS1, PDE4D, ATXN2, VCL, RHOBTB3, GFAP, PLEKHA7, ARHGAP42, FAT3, PRICKLE2, LRP1, RALGAPA2, APOC1, S100B, NEK11, GAREM1, TOM1L2, DPF3, NALF1, ATP1A2, CAMTA1, LAMA1, ARNT2, GLI2, AHCYL1, ABI1, DYNLL1, FBXL7, ZNF423, MAML2, SPRED2, DPYSL3, WWTR1, GABRA2, GRK3, CDH20, RBMS3, GRAMD2B, SNED1, ASAP1, CSTPP1, GINS3, CPNE8, ATP13A4, NFIA, GPC5, BICD1, TRAK1, NADK2, MAPK4, PDGFC, RBFOX2, SNTB1, PRKG1, CNKSR2, MSRA, ANO6, MERTK, SYNPO2, STXBP5, UQCRB, EPHA6, FGFR3, SPIRE1, MGAT4C, LPP, CSGALNACT1, NCOA1, TMEM132C, PHKA1, EGFR, CRACD, ABLIM1, PBXIP1, GJA1, FADS2, CHPT1, LHFPL6, TENM2, BCR, GNA14, ESRRG, ATP5F1E, LRMDA, CAB39L, FRMPD2, WASF3, ZFHX3, RIC3, FAM184A, STON2, AQP4, SLC1A4, MAOB, PRKCA, KLF12, PAX6, IGFBP7, PCED1B, KIAA1671, CHI3L1, POFUT3, ARHGEF10L, SPON1, CNTNAP3B, CST3, MYLK, CTNND2, SCMH1, PRRX1, RGS20, PDE3A, STK33, ADCY2, MTMR1, FGD6, ZNF680, DCLK2, NTRK2, SLC6A1, WWC1, IRAG1, PALM, NPAS2, COPS9, TTYH1, TCF7L1, BCL2, BMP7, TOX, AKT3, FUT9, SLC15A2, ZC2HC1A, EPHX1, SLC35D4, FAM171A1, LRRC3B, RORA, RGMA, TEAD1, CACNA1C, ASPH, FGD4, GPHN, APC2, CHD2, HIF3A, LIFR, OSBPL3, SLC35F1, SOX5, FBXL17, LPIN1, RAB31, NMD3, ALDH2, MED12L, GABRG1, ID4, PPFIA1, SESN3, NHSL1, DAPK1, DAAM1, ITSN1, ITM2C, ABR, EZR, ZNF516, EPHA4, SMAD3, EPS15L1, CDC42EP4, RGS7, GPM6A, SYNE1, ULK4, GPR75-ASB3, CLEC16A, PLEKHG1, METTL15, ARHGEF26, RPL32, GPC6, NAV3, TAFA5
Column: 41598_2025_92103_MOESM7_ESM.xlsx-PD_Astrocytes-Unnamed_6

Genes (650): SLC22A17, BRINP1, CNTNAP5, NOS1, ARHGEF4, CLSTN1, ADARB2, DPF3, RIMS2, NKAIN3, RAMP1, KIAA1217, ADCY8, C3orf70, ASTN2, PCNX2, ACAP3, BMERB1, DNER, ELMOD1, COL11A1, CACNG4, SOX8, ZNF827, ZEB1, NMNAT2, TAFA2, CHCHD3, AFDN, SOX6, RNF180, ATRNL1, LIMD1, PXDN, ARMH4, BCR, MARCKSL1, GRIN2B, TNR, CDK14, SNRPN, TAFA1, SOS1, SEMA3E, DTNA, NME9, NCALD, RFX7, LRRN1, GPSM2, CD81, SYN2, MAP2, ITPR2, ADGRB1, ICA1L, SORCS3, SLC6A1, DPP10, ARPP21, TNK2, BCAN, SMOC1, UPP2, AGAP1, GRIA4, PELI2, ANKRD28, ATP1A2, DSCAML1, NFIB, BRINP2, TENM1, ST8SIA1, XKR4, CSMD2, DLGAP1, PHACTR3, SHISA6, NTRK3, ZSWIM6, CSRNP3, SLC1A1, AMZ1, KLHL1, CNTN3, STXBP5L, SLC8A1, ZMIZ1, HFM1, CACNA1A, FRY, FYN, RGS7, NOTCH2, KIF26B, R3HDM1, CTXND1, MYO16, BTRC, NLGN4X, NCOA1, SCRG1, OPHN1, THSD7A, PID1, NRXN1, SLC22A3, TCF7L2, DAB1, KCNIP1, TRERF1, GABRB3, KHDRBS3, PGAP1, GPR158, TNS3, PPP1R12A, LRRK2, ZHX2, SEMA5A, GSG1L, CREM, LRRTM4, PPA2, TOX, RXRA, ARNT2, FMNL3, PKNOX2, KCNT2, KCTD16, CSMD1, LNX1, CEP85L, PCSK5, LRRTM3, NAV1, FAM135A, MYO10, TRIO, SLC44A5, DSCAM, FER, BAMBI, CST3, GPM6A, RUNX1T1, KSR2, SPATA6, ZDHHC14, CACNA2D3, ZNF462, DCC, CTNND2, APBA2, RBMS1, GPD2, CALCRL, APOD, LRP1, CRTAC1, CTTNBP2, SYT16, GALR1, EPB41L4A, RIC3, MAGI3, ASIC4, CACNA1C, GPNMB, UST, PLD5, ERGIC1, GPR17, PTPRJ, IKZF2, MAML2, LINGO1, NOVA1, MGLL, YAF2, SLC1A2, FHIT, PITPNC1, ADGRG1, SGIP1, SRGAP3, DZIP1, MMP16, CRB1, DPY19L3, DSEL, KIF13A, SIPA1L3, ESRRG, KCNQ2, SNAP91, PDLIM5, NEDD4, TMEM132C, MARK1, OPCML, DYNC2I1, PLCB4, TSPAN7, C1QL1, MMD2, CAMSAP2, CDH4, TMEM108, PDGFRA, BASP1, ADAM23, CDKL1, NXPH1, DDAH1, RIMS1, NBEA, KLHL7, VIPR2, GPC6, GOLM1, KCND3, ABI1, ANTXR1, AFAP1, PTPRN2, SYT17, KLHL13, KCNIP4, BEND7, CA10, MYH10, EPN2, SCG3, LRMDA, GOLIM4, TNKS, CNIH3, VWC2, EHBP1, ST6GAL2, NETO1, MED12L, ZCCHC24, ADAM12, GALNT10, RALYL, IGSF21, CERS6, ASTN1, PPP1R9A, PALLD, NOS1AP, EPHA5, CHD9, FAM110B, TAOK3, NF1, DIAPH2, NETO2, NECTIN3, PTPRT, SUSD4, USP43, VPS13A, NRG3, SGCD, VSTM2B, STK32B, ADAMTS17, DOK6, MYCBP2, EMID1, ABAT, DDR1, CABLES1, ADAM22, ABLIM3, LPP, GNPTAB, PLPPR5, EEF2K, PRKCE, WSCD1, FLRT2, B3GAT2, GUCY1A2, TEK, WFDC1, NMNAT3, AFAP1L2, MAGI1, MKLN1, PDE4D, POU6F2, LDLRAD3, SGCE, CCDC146, SNTG1, OLFM2, THBS4, TACC2, ITM2C, CRISPLD2, PLEKHA6, NKAIN4, NTNG1, RALGPS2, FHOD3, RPS6KA2, PARD3, MAPK10, CACNA1D, SOBP, CTDSPL, ITGA8, SEL1L3, ZFPM2, PHF14, NTN1, ZNF521, KLF12, PLCB1, MPZL1, SLC2A13, LSAMP, PCSK1N, PEAK1, ADGRB3, CSGALNACT1, SGCZ, DPYSL3, GSAP, SPRED2, TNRC6A, ASIC2, PTPRZ1, GRID2, NPAS3, NRCAM, SOX4, STK32A, CCDC50, CDH13, GNAS, PDZD2, PDZRN4, TMEM132B, CHST9, BCHE, NLGN1, DENND2B, PHYHIPL, PCDH17, ZDHHC21, MARCKS, MAP3K5, PPARGC1A, SORCS1, GOLGA8A, RAB31, AFF3, GPR37L1, NEGR1, SPRED1, ITGAV, TMEM178B, ATP13A4, RNF150, CRACD, NLGN3, PLAAT1, GRM7, COL9A2, SORBS2, DPP6, GRIK2, NTM, PLEKHH2, CMYA5, CDH10, NSG2, ZNF804A, SCN1A, DCLK2, MCTP1, KCNIP3, UNC79, DISC1, CCSER1, SLC35F1, CDH2, RAB5A, ADRA1A, GNG12, RCN2, PTPRE, PPFIA2, FERMT1, MAP3K1, ASCL1, NAALAD2, ERC2, PPM1E, GRAMD1B, FGFR1, HS6ST3, PDGFC, KLHL23, TMEM132D, PAPSS1, GHR, PTPRG, TNFSF13B, ATP2B4, ARHGAP22, KCND2, PAK3, PCDH11Y, LHFPL3, GRAMD1C, TSHZ1, MYT1L, COL9A1, MPPED2, HIF3A, CNTN1, PIK3R1, RPS6KA3, RAPGEF4, TRAK1, MAP4K3, HTRA1, NUP42, EYA2, PCDH7, GRIK4, RIN2, ARHGAP10, XYLT1, C1orf21, MDGA2, ANO6, LHFPL6, RIT2, SH3D19, KIAA1549, MAPK8, LRRC4C, RNF24, XKR6, IL1RAP, SOX13, LRP1B, APCDD1, ATP2C2, SDC3, SAMTOR, CPEB4, RHBDL3, PTPN4, VCAN, MYT1, APBB2, ME1, CADPS, ZNF365, FARP1, EXOC6, AKT3, GPR155, ZNF385D, TTC28, LAMA4, HECW1, HELZ, CAMTA1, ERBB4, MCF2L2, FGF14, PDE7B, BRINP3, RAB3C, HIP1R, SCMH1, ZNF608, SLC25A12, CSPG5, ZMAT3, ETV1, SOX5, NRG2, OLIG1, PRKD1, MAP3K13, USP24, CASK, SENP7, LRP4, SLC25A27, BMP7, PARP8, SETD5, GRIK3, SCD5, PBX1, CPNE5, RBFOX2, SEZ6L, CHL1, GRIA3, NRXN2, FGF12, SHC3, NOL4, PLEKHA2, SNAP25, ILDR2, NLGN4Y, SAMD4A, ALK, NFIA, CYFIP2, PHLDA1, MIPOL1, ZMYM4, GNA12, DPY19L2, TCF4, SULF2, DGKI, GRIA2, SMAD3, GLRB, ANKFN1, SHISA9, BCL6, SERPINE2, DMD, CDH18, GDAP1, MEGF11, SCN3A, PLCE1, UBE2E3, ECHDC2, GRM5, WWP2, TMEM163, SLC9A7, EPB41L5, GAD1, ITGA9, MTSS1, ST6GAL1, HYDIN, ARHGAP31, RAB3IP, ANKS1B, TANC2, ATCAY, MSRA, MT3, PMS1, LMO3, ARHGEF6, MACROD2, DOCK3, ASAP1, OLIG2, AMPH, CSPG4, PCDH11X, ARHGAP42, NTN4, LRRC7, KAT2B, EGFR, ME2, LRRFIP1, GRIK1, PRKN, MTSS2, ABHD2, PLPPR4, THRB, MYO5A, CIT, ELAVL4, DLGAP4, KHDRBS2, IGSF9B, ACSL3, NTRK2, NR3C2, PRKCA, NELL1, WDR11, NALF1, PTN, UNC80, ADGRL3, SCN9A, NR6A1, TLN2, PCDH15, TANC1, DGKG, NAV2, KCNMA1, KIZ, PLPP4, PMP2, SLC24A3, PDE8B, SAMHD1, PRRX1, GLCCI1, PRKG2, GFRA1, ETV5, TSC22D1, FAM13A, LUZP2, LRFN5, CHST11, TMOD1, TRIM9, EML6, PLPPR1, CSMD3, NAV3, SPAG16, SETBP1, SCN2A, CHD7, KAZN, ADAMTS6, NEBL, GALNT13, SLITRK5, OSBPL6, PCMTD2, RORA, REV3L, MBD5, BABAM2, SLC38A1
Column: 41598_2025_92103_MOESM7_ESM.xlsx-PD_OPCs-Unnamed_6

Paper: PMC11873146
